Paper: PMC7903888
Gene lists read by software from the paper's tables and supplementary files (Rummagene). Names were converted to human gene symbols, whatever the organism studied; row order is not kept.

Column: MCS005801Pan.nxml--Gene_symbol
Caption: are suggestive of multiple chromosomal level losses and deletion of the entire gene PTEN (**Table 2**)  Somatic alterations—copy-number alterations (CNAs) and structural variants (SVs)PTENTNFRSF14HNF1APIK3CDPDCD1SETD8MAP2K1TMPRSS2-ERGKMT2C
Genes (8): PDCD1, TNFRSF14, PTEN, KMT5A, MAP2K1, HNF1A, PIK3CD, KMT2C
